Source: Rummagene, which extracts columns of genes from supplementary tables. Genes are given as human symbols even where the study used another organism, and not in the table's order.

Genes (7): BCL2, CCND1, CCND2, CDK2, EGFR, PCNA, RAB11A
Column: mmc1.docx-1-Gene_symbol

Paper: PMC11154702
